Source: Rummagene, which extracts columns of genes from supplementary tables. Genes are given as human symbols even where the study used another organism, and not in the table's order.

Genes (6): C2, C3, C7, C4A, C6, C5
Column: pntd.0013315.s011.xlsx-Sheet1-Unnamed_1

Paper: PMC12279088
